Paper: PMC5308853
Source: Rummagene, which extracts columns of genes from supplementary tables. Genes are given as human symbols even where the study used another organism, and not in the table's order.

Column: pone.0172020.s004.xlsx-Sheet1-Gene_name
Caption: **S2 Table**  P values of one-sample t-test on individual HNF4α target genes investigated by ChIP-qPCR.(XLSX)  Click here for additional data file
Genes (5): APOA1, BLVRA, BLVRB, HPD, PKLR
